Paper: PMC11098521 (part 3 of 4)
Gene lists read by software from the paper's tables and supplementary files (Rummagene). Names were converted to human gene symbols, whatever the organism studied; row order is not kept.

Column: pone.0300740.s003.xlsx-S9_Table-Unnamed_1
Genes (1398): AARS2, ABCA4, ABCB1, ABCB6, ABCC2, ACAA2, ACAD9, ACOX3, ACOXL, ACP1, ACP2, ACP6, ACSF3, ACTN2, ACY3, ADAM29, ADAMDEC1, ADAMTS6, ADCK1, ADCY1, ADGRB1, ADGRB3, ADGRL2, ADGRL3, ADGRL4, ADH7, ADM, ADRA1A, AFF1, AFG2A, AGBL1, AGBL2, AGPAT4, AGR2, AGR3, AIP, AK5, AKAP19, AKIRIN2, AKNAD1, ALDH1L1, ALDH7A1, ALDH8A1, ALKAL2, ALKBH1, ALPK1, ALS2CL, ALX1, AMPD3, ANAPC4, ANK2, ANKAR, ANKRD13D, ANKRD27, ANKZF1, ANO2, ANXA3, ANXA4, AP4M1, APC, APLP2, APOBEC2, APOBEC4, ARAP2, ARF3, ARF5, ARHGAP15, ARHGAP26, ARHGEF35, ARHGEF38, ARHGEF4, ARID3B, ARL15, ARL8A, ARMC10, ARMC2, ARNT, ARPC5, ARSJ, ASAH1, ASAP3, ASL, ASNS, ASNSD1, ASTN1, ASXL1, ATF6, ATG9A, ATP1B1, ATP2B1, ATXN1, AUTS2, AVL9, B3GALT1, B3GALT2, B3GNT4, B3GNT7, BBS5, BBS9, BCAR3, BCAS4, BCHE, BEND4, BHLHE22, BKGD, BLOC1S2, BLTP3A, BRINP2, BRINP3, BTAF1, C1QL4, C1QTNF4, C2CD4D, C3orf70, C4BPB, C4orf17, C4orf36, C6orf163, C7orf25, CA8, CABS1, CACNA1C, CACNA1D, CACNA1E, CACNA1S, CACNA2D3, CACNB1, CACNB3, CADM2, CADPS, CALN1, CAMK2D, CAMK2N1, CAMKMT, CAMTA1, CARMIL1, CASQ2, CAST, CBX3, CCDC14, CCDC149, CCDC28B, CCDC33, CCDC68, CCDC74A, CCDC85A, CCIN, CCNL1, CCNO, CCR6, CCSER1, CCT8, CD200R1, CD46, CD55, CD83, CD96, CDA, CDC20B, CDC25A, CDC73, CDH12, CDH15, CDK10, CDK12, CDK13, CDKN1A, CDX1, CELF1, CELF3, CELF4, CENPK, CEP120, CEP135, CEP43, CEP85L, CFAP210, CFAP299, CFAP44, CFAP61, CFAP69, CHD1, CHD6, CHD7, CHIA, CHL1, CHLSN, CHST9, CIMIP5, CLCC1, CLDN12, CLGN, CLIP1, CLOCK, CLPS, CLPSL1, CLSTN2, CLTC, CLVS2, CMC1, CMPK1, CMSS1, CNBD1, CNGA1, CNIH3, CNPY4, CNST, CNTLN, CNTN2, CNTN3, CNTN4, CNTN6, CNTNAP2, CNTNAP5, COBLL1, COG3, COL14A1, COL23A1, COL24A1, COL25A1, COL4A1, COL4A2, COL5A2, COL8A1, COLGALT2, COQ7, CORIN, CORO1B, COX15, COX19, CPEB3, CPED1, CPLANE1, CPLX2, CPNE5, CPO, CPOX, CPZ, CRCP, CREB1, CREB5, CRIM1, CRPPA, CRYBA1, CSF2, CSMD1, CSMD2, CSMD3, CSNK1G3, CTBP1, CTNNA3, CTNNB1, CTNND2, CUTC, CUX2, CWF19L1, CYFIP2, CYP11B1, CYP11B2, CYP2C18, CYP2C19, CYP2W1, CYP7B1, CYTH3, CYTIP, DAB2, DACT1, DAXX, DAZL, DBF4, DBN1, DCDC2B, DCLK2, DCP1B, DCP2, DCTN2, DDI2, DDIT3, DDX10, DDX23, DECR1, DEGS1, DEK, DEPDC5, DEPTOR, DFFA, DGKB, DHH, DHX29, DHX40, DHX9, DIABLO, DIAPH1, DISC1, DLC1, DLEC1, DLG5, DMAC1, DNAH14, DNAH6, DNAI3, DNAI4, DNAJB2, DNAJC22, DNAJC6, DNTTIP2, DOCK1, DOCK10, DOCK8, DOK3, DOP1A, DPP6, DPY19L3, DPY19L4, DPYD, DPYS, DRC2, DRC5, DRD3, DSCC1, DSP, DSTYK, DTHD1, DTL, DTWD1, DUSP4, DYNC2I1, DYNLT1, DYNLT2B, DYTN, E2F2, EAF2, EBAG9, EBF4, ECT2, EDEM3, EEPD1, EFHB, EGFLAM, EGLN1, EGR4, EHHADH, EIF2S2, EIF3B, EIF3E, EIF3I, ELFN1, ELMO1, ELOVL2, EMB, ENAH, ENKUR, ENPEP, ENTPD4, ENTPD7, ENY2, EPB41L2, EPB41L4A, EPHB1, EPS8L3, ERAP2, ERC1, ERC2, ERI1, ERV3-1, ESRP1, ESRRG, EXOC2, EXOC8, EYS, F13A1, FA2H, FAM110C, FAM135A, FAM135B, FAM151B, FAM167B, FAM168B, FAM180B, FAM181B, FAM184A, FAM185A, FAM228A, FAM228B, FAM43B, FANCE, FARP2, FARS2, FARSB, FASTKD1, FAT2, FAT4, FBL, FBN2, FBXL13, FBXL2, FBXL20, FBXO10, FBXO16, FBXO28, FBXO5, FCHSD1, FCRL2, FDCSP, FER, FGA, FGB, FGD6, FGF1, FGF12, FGF2, FGF5, FGFR4, FGG, FGL1, FGR, FHL3, FIBCD1, FIGN, FILIP1L, FIP1L1, FKBP11, FKBP1B, FLT4, FLVCR1, FMNL3, FNBP4, FOXD2, FOXE3, FPGT, FPR2, FRAS1, FREM1, FRK, FRMD4B, FRMPD1, FRS3, FSBP, FSCN3, FSTL1, FSTL5, FUBP1, FZD7, GABPB2, GABRB2, GABRG1, GABRG2, GADD45A, GAL3ST4, GALK2, GALNT14, GALNT16, GALNT17, GBP1, GBP2, GBP3, GBP7, GCC1, GCC2, GCLM, GCSAML, GDAP2, GDNF, GFM1, GFRA1, GIMAP8, GLB1L, GLIS1, GLIS3, GLRX2, GMCL1, GMDS, GML, GNAI1, GNB5, GNG12, GNG4, GNPAT, GNPDA2, GOLIM4, GORASP2, GPC2, GPC6, GPER1, GPR146, GPR37, GPR37L1, GPR78, GPR83, GPSM2, GPX8, GRAMD2A, GRID1, GRID2, GRIK1, GRK6, GRK7, GRM1, GRM3, GRM4, GRM8, GSDMA, GSDMB, GSS, GSTM3, GSTM5, GSTP1, GTPBP10, GTPBP8, GUCA1C, GUF1, GULP1, GUSB, GZMA, HAO2, HARS1, HARS2, HDAC3, HDAC9, HDHD2, HEATR1, HELLS, HEPHL1, HHLA1, HIBCH, HMCN1, HMGCLL1, HMGN4, HNRNPH1, HPCAL4, HS3ST1, HSD17B13, HSD17B4, HSD3B2, HSPA12A, HSPB3, HTATIP2, HTR1B, HYCC1, IER3IP1, IFRD1, IGFBP7, IKBKE, IL15, IL19, IL1RAP, IL3, ILRUN, IMP4, IMPACT, INPP1, INPP4B, INSL5, INSL6, INSYN2A, INTS7, IP6K2, IQCB1, IQCC, IQUB, ISOC1, ITGA6, ITPR3, ITSN2, IWS1, IZUMO3, JAK2, KALRN, KAT2B, KATNAL2, KBTBD8, KCNAB1, KCND2, KCND3, KCNH1, KCNH3, KCNH8, KCNJ15, KCNJ3, KCNK2, KCNQ3, KCNV1, KCTD3, KCTD7, KCTD8, KDM1B, KHDRBS1, KHDRBS2, KIAA0040, KIAA0319L, KIDINS220, KIF1B, KIF9, KIRREL1, KIRREL3, KLF17, KLHL17, KLHL23, KLHL25, KLHL29, KLHL31, KLHL41, KLHL8, KLK4, KPNA6, LAD1, LAMC1, LAMC2, LAMP3, LAMTOR4, LAPTM4B, LARP7, LCK, LGALS8, LHFPL3, LHFPL5, LIFR, LIMS1, LINGO2, LINGO4, LIPG, LMBRD2, LMO4, LNPEP, LNX1, LOXL2, LRAT, LRBA, LRP1, LRP11, LRRC1, LRRC17, LRRC38, LRRC4, LRRC43, LRRC69, LRRC7, LRRIQ3, LRRK2, LRRTM4, LSAMP, LSS, LTBP1, LYN, LYNX1, LYPD6B, MACF1, MACROD2, MAD1L1, MADD, MAGI2, MAK, MAL2, MAN1A2, MAP2, MAP3K13, MAP3K4, MAPK10, MAPK4, MASP2, MAST4, MBD6, MBNL1, MCC, MCIDAS, MCM3AP, MCM7, MCOLN2, MCOLN3, MCRS1, MDH1, MDH1B, MDH2, ME1, MED1, MED24, MEGF10, MEI4, MEPCE, METTL5, MFSD1, MFSD2B, MGAT4C, MIA2, MKRN1, MLF1, MLIP, MME, MND1, MORC1, MORC2, MPLKIP, MPP7, MREG, MRM2, MROH7, MRPL9, MRPS14, MRPS9, MS4A12, MSH3, MSR1, MSRA, MTBP, MTCH2, MTREX, MTRF1L, MTRFR, MTTP, MUL1, MYO18A, MYO5B, MYO9A, MZT2A, NAALADL2, NAB1, NADK2, NAPEPLD, NBAS, NBEAL2, NBN, NCALD, NCAPG2, NCDN, NCEH1, NCF2, NCKIPSD, NDUFA5, NDUFV1, NECTIN3, NEUROG2, NEXN, NFE2L3, NFIA, NFIB, NFKBIE, NFXL1, NIBAN1, NIPAL1, NIPBL, NKAIN2, NKX3-2, NLN, NME6, NMU, NOC2L, NPAS3, NPL, NPR2, NR2C1, NRDC, NRDE2, NRG3, NRSN1, NRXN1, NRXN3, NSG2, NSMAF, NSMCE2, NUCLEOLIN, NUDCD1, NUDT1, NUDT19, NUDT3, NUDT6, NUDT8, NUFIP2, NUP155, NUP43, NVL, NXNL2, NYAP1, OARD1, OCM2, ODAM, ODR4, OLFM3, OLFML2B, OPRK1, OR2B11, OR2C3, OR2S2, OR7D4, ORC3, ORMDL1, OSBPL6, OSBPL9, OSGEPL1, OSMR, OSTN, OTUD6B, OTX1, P4HA2, PABPC1, PABPC4, PACSIN1, PANX1, PAPOLG, PAPPA, PAQR3, PARD3B, PARP1, PARP6, PARP8, PARS2, PATJ, PATZ1, PAX2, PC, PCBP3, PCDHA1, PCDHA10, PCDHA11, PCDHA12, PCDHA13, PCDHA2, PCDHA3, PCDHA4, PCDHA5, PCDHA6, PCDHA7, PCDHA8, PCDHA9, PCDHAC1, PCDHGA1, PCDHGA10, PCDHGA11, PCDHGA12, PCDHGA2, PCDHGA3, PCDHGA4, PCDHGA5, PCDHGA6, PCDHGA7, PCDHGA8, PCDHGA9, PCDHGB1, PCDHGB2, PCDHGB3, PCDHGB4, PCDHGB6, PCDHGB7, PCDHGC3, PCDHGC4, PCDHGC5, PCLO, PCM1, PCYT1A, PDC, PDCD5, PDCD6IP, PDCL2, PDE11A, PDE1A, PDE4B, PDE4D, PDE7B, PDGFC, PDILT, PDK1, PDX1, PDZD2, PDZK1IP1, PDZRN3, PECR, PERM1, PEX14, PGAP3, PGD, PGM3, PGRMC2, PHACTR1, PHACTR3, PHAX, PHF14, PHF19, PHF3, PHOSPHO2, PHYHIP, PIBF1, PIGK, PIKFYVE, PILRA, PILRB, PIMREG, PINX1, PITPNM2, PIWIL2, PKHD1, PKHD1L1, PKM, PKP1, PLAGL1, PLCE1, PLD1, PLD5, PLEKHB2, PLEKHM2, PLEKHN1, PLPP1, PLPPR5, PLRG1, PMS1, PNMT, PNOC, PODXL, POLR1E, POLR2J, POLR2J2, POLR3D, PON1, PON2, POR, PPA2, PPARGC1B, PPIE, PPIG, PPM1E, PPM1L, PPP1R3C, PPP1R9A, PPP4R3A, PPWD1, PRCP, PRELID2, PREPL, PRICKLE1, PRICKLE4, PRKAR2A, PRKCB, PRKDC, PRKG1, PROCA1, PRPF40A, PRPF40B, PRPH, PRR14L, PRR16, PRR27, PRR7, PRRC1, PRSS1, PSMA2, PSMC3, PTER, PTGS2, PTK2, PTP4A1, PTPMT1, PTPN13, PTPN18, PTPRD, PTPRG, PTPRJ, PTPRK, PTPRN, PTRH2, PTX3, PUS10, PVRIG, PXDNL, R3HCC1, RAB11FIP2, RAB28, RAB2A, RAB39A, RAB3B, RAB44, RAB5A, RAB6B, RAB6C, RAB7A, RABGAP1L, RABGEF1, RAD54B, RAET1E, RAET1G, RALA, RALY, RANBP2, RANBP3L, RAP1GDS1, RAPGEF4, RAPSN, RARB, RARRES1, RARS2, RASA1, RASA2, RASA4, RASA4B, RASEF, RASSF5, RASSF8, RBBP5, RBFOX1, RCL1, REEP5, REL, RELL1, RELL2, RESP18, RFX3, RGL1, RGMB, RGPD4, RGS17, RICTOR, RMP64, RND1, RNF150, RNF7, RO60, ROBO2, ROCK2, ROPN1, ROPN1B, ROR1, RORC, RP1, RPA1, RPA2, RPL9, RPN1, RPS10, RPS10-NUDT3, RPS24, RPS6KB2, RRP15, RSPO2, RSRC1, RTP4, RUFY1, RUNDC3B, RUNX1, SACK1B, SAMD5, SBF2, SBSPON, SC5D, SCGN, SCIN, SCOC, SCP2, SCRN1, SDC2, SDCBP, SDHAF4, SDK1, SEC24B, SECISBP2L, SEL1L2, SELPLG, SEMA3A, SENP7, SENP8, SEPTIN11, SESTD1, SETD2, SETMAR, SF3A1, SF3B5, SF3B6, SFI1, SFXN5, SGCE, SGCZ, SGO1, SGTB, SH3RF3, SH3TC2, SH3YL1, SHB, SHC4, SHCBP1L, SHISA5, SHISA9, SHLD3, SHOX2, SIDT1, SIM1, SINHCAF, SIPA1L2, SIPA1L3, SKA1, SKAP2, SKI, SKP2, SLAMF1, SLC16A10, SLC22A14, SLC22A31, SLC24A3, SLC25A28, SLC25A30, SLC25A37, SLC25A40, SLC25A46, SLC25A51, SLC27A6, SLC2A10, SLC2A13, SLC35A1, SLC35F2, SLC36A1, SLC36A2, SLC37A3, SLC38A11, SLC39A13, SLC39A14, SLC44A1, SLC44A5, SLC4A4, SLC51A, SLC5A11, SLC66A3, SLC6A7, SLC7A11, SLIT3, SMAD1, SMC6, SMG7, SMIM13, SMIM30, SMLR1, SMPD4, SMR3A, SMR3B, SMYD3, SMYD4, SND1, SNRNP27, SNRPC, SNRPN, SNTG1, SNTN, SNURF, SNW1, SNX10, SNX18, SNX27, SNX7, SNX8, SORCS1, SORT1, SOX13, SPACDR, SPAG17, SPATA31D1, SPATS2, SPDYE2, SPDYE3, SPICE1, SPIDR, SPINK14, SPINK6, SPINK8, SPMIP10, SPOCK1, SPON2, SPOPL, SPRTN, SPRY4, SQLE, SREK1IP1, SRGAP2, SRP19, SRPK1, SRPRB, SRRM3, SSB, SSBP3, SSPN, ST18, ST6GAL2, STAC2, STAG3, STARD3, STAU2, STEAP1, STEAP2, STIL, STK16, STK39, STPG2, STUM, STX11, STXBP6, STYXL1, SUB1, SUCLG2, SUGCT, SUMF1, SUMO4, SVEP1, SVOP, SYBU, SYCP2L, SYNE1, SYNPR, SYTL1, TAB2, TAF11, TAF4B, TAF6, TAF7, TAL1, TANC2, TAPBP, TAS2R16, TBC1D10A, TBC1D12, TBX10, TBXAS1, TCEA3, TCF7L2, TDRD12, TDRD5, TDRKH, TENM2, TET2, TFAP2E, TFB2M, TFEB, TGFA, TGFB2, TGFBR2, THEMIS2, THNSL1, THSD7B, TIPARP, TLK1, TM4SF19, TMBIM6, TMC7, TMCC2, TMCC3, TMED5, TMEM117, TMEM119, TMEM131L, TMEM14B, TMEM151B, TMEM168, TMEM174, TMEM229A, TMEM232, TMEM234, TMEM39B, TMEM81, TMEM8B, TMF1, TMOD2, TNFAIP6, TNFRSF10D, TNIP1, TNKS2, TNN, TNNI3K, TNNT2, TNR, TNRC6A, TOGARAM1, TP53I3, TP53RK, TPD52, TPK1, TPR, TPRG1, TPST1, TRAF1, TRAK1, TRAM1L1, TRAPPC13, TREX1, TRIM23, TRIM4, TRMT10A, TRMT10B, TRMT11, TRMT44, TRNP1, TSC22D4, TSHR, TSNARE1, TSPAN12, TSPAN13, TSPAN5, TSPO2, TSSK3, TTC22, TTC4, TUBA3E, TUBA4A, TULP4, TXK, TXLNA, TYRP1, TYW1, UBE2E3, UBE2K, UBE3D, UBXN7, UCHL5, UGP2, UGT2A3, UGT2B10, UGT2B15, UGT2B7, ULK4, UMOD, UNC5CL, UNC93B1, UPK3BL1, UQCC2, USH2A, USP38, USP42, UTRN, UTS2B, VEPH1, VEZT, VGLL2, VIRMA, VIT, VKORC1L1, VMA22, VMP1, VPS13B, VPS13D, VPS33A, VPS8, VPS9D1, VSNL1, VWA5B1, VWDE, WASF2, WASHC5, WDPCP, WDR3, WDR47, WDR49, WDR70, WDR75, WDTC1, WIPF3, WNT5B, WSCD1, WWOX, WWTR1, XIRP2, XKR6, XRCC2, XYLB, YIPF7, YTHDC2, YWHAH, ZBBX, ZBTB10, ZBTB18, ZBTB22, ZCCHC4, ZCWPW1, ZCWPW2, ZFP69B, ZFPM2, ZFYVE16, ZGRF1, ZMAT2, ZNF107, ZNF117, ZNF138, ZNF177, ZNF230, ZNF248, ZNF25, ZNF273, ZNF33A, ZNF37A, ZNF385D, ZNF395, ZNF496, ZNF507, ZNF521, ZNF559, ZNF559-ZNF177, ZNF679, ZNF704, ZNF736, ZNF778, ZNF92, ZNG1A, ZNHIT6, ZSCAN21, ZWINT, ZXDC, ZYX, ZZZ3

Column: pone.0300740.s003.xlsx-S11_Table-S11_Table_303_unique_pleiotropic_genes_identified_between_high_cholesterol_and_depression
Genes (293): AARS2, ACTN2, ADGRB3, ADRA1A, AFG2A, AKIRIN2, APOBEC4, ARHGAP26, ARMC10, ARMC2, ARPC5, ARSJ, ASL, ASNS, ATP1B1, B3GNT7, BBS9, BCAR3, C3orf70, C4BPB, C6orf163, CACNA1D, CAMKMT, CARMIL1, CBX3, CCIN, CCN3, CCNO, CD55, CDC20B, CDKN1A, CENPK, CFAP210, CFAP69, CIMIP5, CLDN12, CLGN, CMPK1, CNST, CNTN6, CNTNAP2, CPED1, CPNE5, CRCP, CREB1, CRPPA, CSMD1, CSNK1G3, DAZL, DGKB, DHX29, DISC1, DNAH6, DNTTIP2, DOCK10, DPY19L4, DRC5, DYTN, ECT2, EDEM3, EFHB, EGLN1, EHHADH, EIF3E, ELFN1, EMB, ENAH, ENTPD4, ERV3-1, ESRP1, EXOC2, EXOC8, FAM135A, FAM185A, FARSB, FASTKD1, FAT2, FAT4, FBXL13, FGA, FGB, FGF1, FGF2, FGG, FIGN, FOXD2, FOXE3, GABRG2, GADD45A, GALNT14, GALNT17, GCLM, GDNF, GFM1, GLIS1, GML, GNG4, GNPAT, GNPDA2, GPR78, GPX8, GRK7, GTPBP10, GUF1, GULP1, GUSB, GZMA, HEATR1, HMGCLL1, IFRD1, IL15, IMP4, JAK2, KAT2B, KCNAB1, KCND2, KCTD3, KCTD7, KCTD8, KHDRBS2, KIAA0040, KIDINS220, LAD1, LAMC1, LAMC2, LGALS8, LMO4, LORICRIN, LOXL2, LRAT, LRP11, LRRC17, LRRC7, LRRTM4, LSAMP, LYNX1, MAD1L1, MAGI2, MAL2, MAN1A2, MAP2, MAP3K13, MCC, MCIDAS, MDH1B, METTL5, MFSD1, MLF1, MORC1, MREG, MRM2, MROH7, MRPS14, MSH3, MSRA, MTREX, MTTP, NAPEPLD, NCEH1, NFE2L3, NIPBL, NKX3-2, NLN, NPR2, NRXN1, NUCLEOLIN, NUDT1, NUDT6, NUP43, OCM2, ODAM, ODR4, OPRK1, ORC3, PARD3B, PARP1, PARP8, PCLO, PDC, PDCD6IP, PDE11A, PDE7B, PDGFC, PDZK1IP1, PECR, PHOSPHO2, PINX1, PKHD1, PLD1, PLPP1, POLR2J, POLR2J2, PPM1L, PPWD1, PREPL, PTPN18, RAB28, RAB2A, RAB44, RAB6C, RABGAP1L, RABGEF1, RAET1E, RAET1G, RAP1GDS1, RARRES1, RARS2, RASA1, RASA2, RASA4, RASA4B, RGL1, RGMB, RNF7, ROCK2, RPL9, RSPO2, RSRC1, RTP4, SCOC, SCRN1, SDHAF4, SEMA3A, SGCZ, SGTB, SHLD3, SHOX2, SIPA1L2, SLC25A46, SLC35A1, SLC36A1, SLC36A2, SLC44A5, SLC66A3, SMAD1, SMG7, SMIM30, SMPD4, SMYD3, SNX10, SNX18, SPDYE2, SPOCK1, SPRTN, SQLE, SRRM3, SSB, ST6GAL2, STEAP1, STEAP2, STIL, STK39, STPG2, STUM, SUB1, TAL1, TFB2M, TGFBR2, TMED5, TMEM151B, TMEM232, TMEM8B, TNN, TNNT2, TPST1, TRAPPC13, TRIM23, TSPAN12, TTC22, TTC4, TUBA3E, TYRP1, TYW1, UBE2E3, UBE2K, UPK3BL1, USH2A, VKORC1L1, VMA22, VPS8, VWDE, WASHC5, WDR70, YIPF7, YTHDC2, ZBTB10, ZFYVE16, ZNF107, ZNF138, ZNF273, ZNF704, ZNF736, ZNF92

Column: pone.0300740.s003.xlsx-S11_Table-Unnamed_1
Genes (294): AARS2, ACTN2, ADGRB3, ADRA1A, AFG2A, AKIRIN2, APOBEC4, ARHGAP26, ARMC10, ARMC2, ARPC5, ARSJ, ASL, ASNS, ATP1B1, B3GNT7, BBS9, BCAR3, C3orf70, C4BPB, C6orf163, CACNA1D, CAMKMT, CARMIL1, CBX3, CCIN, CCNO, CD55, CDC20B, CDKN1A, CENPK, CFAP210, CFAP69, CIMIP5, CLDN12, CLGN, CMPK1, CNST, CNTN6, CNTNAP2, CPED1, CPNE5, CRCP, CREB1, CRPPA, CSMD1, CSNK1G3, DAZL, DGKB, DHX29, DISC1, DNAH6, DNTTIP2, DOCK10, DPY19L4, DRC5, DYTN, ECT2, EDEM3, EFHB, EGLN1, EHHADH, EIF3E, ELFN1, EMB, ENAH, ENTPD4, ERV3-1, ESRP1, EXOC2, EXOC8, FAM135A, FAM185A, FARSB, FASTKD1, FAT2, FAT4, FBXL13, FGA, FGB, FGF1, FGF2, FGG, FIGN, FOXD2, FOXE3, GABRG2, GADD45A, GALNT14, GALNT17, GCLM, GDNF, GFM1, GLIS1, GML, GNG4, GNPAT, GNPDA2, GPR78, GPX8, GRK7, GTPBP10, GUF1, GULP1, GUSB, GZMA, HEATR1, HMGCLL1, IFRD1, IL15, IMP4, JAK2, KAT2B, KCNAB1, KCND2, KCTD3, KCTD7, KCTD8, KHDRBS2, KIAA0040, KIDINS220, KLHL23, LAD1, LAMC1, LAMC2, LGALS8, LMO4, LOXL2, LRAT, LRP11, LRRC17, LRRC7, LRRTM4, LSAMP, LYNX1, MAD1L1, MAGI2, MAL2, MAN1A2, MAP2, MAP3K13, MCC, MCIDAS, MDH1B, METTL5, MFSD1, MLF1, MORC1, MREG, MRM2, MROH7, MRPS14, MSH3, MSRA, MTREX, MTTP, NAPEPLD, NCEH1, NFE2L3, NIPBL, NKX3-2, NLN, NPR2, NRXN1, NUCLEOLIN, NUDT1, NUDT6, NUP43, OCM2, ODAM, ODR4, OPRK1, OR2S2, ORC3, PARD3B, PARP1, PARP8, PCLO, PDC, PDCD6IP, PDE11A, PDE7B, PDGFC, PDZK1IP1, PECR, PHOSPHO2, PINX1, PKHD1, PLD1, PLPP1, POLR2J, POLR2J2, PPM1L, PPWD1, PREPL, PTPN18, RAB28, RAB2A, RAB44, RAB6C, RABGAP1L, RABGEF1, RAET1E, RAET1G, RAP1GDS1, RARRES1, RARS2, RASA1, RASA2, RASA4, RASA4B, RGL1, RGMB, RNF7, ROCK2, RPL9, RSPO2, RSRC1, RTP4, SCOC, SCRN1, SDHAF4, SEMA3A, SGCZ, SGTB, SHLD3, SHOX2, SIPA1L2, SLC25A46, SLC35A1, SLC36A1, SLC36A2, SLC44A5, SLC66A3, SMAD1, SMG7, SMIM30, SMPD4, SMYD3, SNX10, SNX18, SPDYE2, SPOCK1, SPRTN, SQLE, SRRM3, SSB, ST6GAL2, STEAP1, STEAP2, STIL, STK39, STPG2, STUM, SUB1, TAL1, TFB2M, TGFBR2, TMED5, TMEM151B, TMEM232, TMEM8B, TNN, TNNT2, TPST1, TRAPPC13, TRIM23, TSPAN12, TTC22, TTC4, TUBA3E, TYRP1, TYW1, UBE2E3, UBE2K, UPK3BL1, USH2A, VKORC1L1, VMA22, VPS8, VWDE, WASHC5, WDR70, YIPF7, YTHDC2, ZBTB10, ZFYVE16, ZNF107, ZNF117, ZNF138, ZNF273, ZNF704, ZNF736, ZNF92

Column: pone.0300740.s003.xlsx-S13_Table-S13_Table_985_unique_pleiotropic_genes_identified_in_Parkinson_s_disease_-Hip_fracture
Genes (946): A4GNT, ABHD12, ABLIM3, ACAD9, ACAP3, ACAT1, ACD, ACOT7, ACRBP, ACSL6, ACSM1, ACSM5, ACSM6, ADAD1, ADAMTS17, ADCY10, ADD3, ADGRB3, ADGRE2, ADGRE3, ADGRG3, ADGRL2, ADHFE1, AEBP1, AGAP2, AGBL2, AGBL4, AGFG1, AGL, AGMO, AIM2, AKAP7, ALG8, ALKBH6, AMBRA1, ANAPC13, ANAPC5, ANKRA2, ANKRD12, ANKRD13D, ANKRD22, ANKRD27, ANKRD29, ANKRD36C, ANKRD65, ANKS1B, ANKS3, ANO3, AP3B2, APBB1IP, API5, APOA5, APOC3, AQP6, ARHGAP19, ARHGAP9, ARHGDIG, ARHGEF28, ARL14EP, ARL3, ARMC1, ARPC1A, ARPC1B, ARSJ, AS3MT, ASAH1, ATAD3A, ATAD3B, ATAD3C, ATF1, ATM, ATP10B, ATP23, ATP5MC2, ATP5MF, ATP5MF-PTCD1, ATP6V0D1, ATP6V1D, ATRN, ATRNL1, AVIL, AVPR1B, AZGP1, B4GALNT2, BACH2, BANF2, BANK1, BBS10, BCAP29, BEND5, BKGD, BLTP3A, BLTP3B, BMAL1, BMPR1B, BORCS7, BRD9, BTAF1, BTBD10, BTG1, BUD13, BUD31, C11orf58, C11orf65, C14orf39, C15orf40, C15orf62, C1QL1, C1QTNF4, C5, C5orf34, C5orf47, C6, C6orf62, CABCOCO1, CACNA2D1, CADM2, CARD16, CARD19, CARMIL1, CAST, CBFA2T2, CCDC141, CCDC142, CCDC171, CCDC83, CCL25, CCL28, CCNL1, CCNY, CCR7, CD1B, CD52, CDC42SE2, CDH12, CDH18, CDH2, CDK4, CDPF1, CELF1, CELF4, CELSR1, CEP290, CEP89, CFAP144, CFAP57, CFAP91, CFAP92, CHD4, CHMP3, CHMP4C, CHRFAM7A, CHRNA2, CHST2, CHST9, CIB1, CILK1, CLDN18, CLEC4F, CMTM3, CNKSR1, CNNM2, CNTFR, CNTN5, CNTNAP2, CNTNAP4, CNTNAP5, CNTRL, COG5, COL22A1, COL4A3, COL4A4, COMTD1, COPS5, CPAP, CPEB3, CPEB4, CPSF4, CPTP, CREB3, CREG2, CREM, CRYBG2, CSH2, CSMD3, CSRNP3, CTDSP2, CTNNA3, CTNND1, CUL2, CXCL12, CXCL14, CYLD, CYP27B1, CYP2C8, CYP3A5, CYRIA, DAB1, DAGLB, DBF4B, DCANP1, DCC, DCK, DEF6, DGCR2, DIP2B, DIRAS2, DLC1, DLL1, DNAAF9, DNAH3, DNAH5, DNAH6, DNAJC11, DNAJC17, DNAJC5B, DOCK8, DOCK9, DPH2, DROSHA, DTD1, DUS2, DUS4L, DUSP23, DVL1, DYNC1LI1, DYNC2LI1, DYNLT1, DYNLT5, DZANK1, DZIP1L, EAF2, EBNA1BP2, EFCAB11, EFL1, EFTUD2, EIF2B5, EIF2S1, EIF4G3, ELAVL4, ELMO3, EMB, EME2, EML4, EML6, EMX2, ENTPD6, EOMES, EPB41L2, EPHB1, EPHB6, EPHX2, EPM2AIP1, EPS15L1, ERBB4, ERLN, ESPL1, ESPN, ESR2, ESRRG, ETFA, EXD1, EXOSC7, EXTL1, EYS, FAAP24, FAHD1, FAM110D, FAM120B, FAM13A, FAM171A2, FAM180B, FAM186A, FAM221B, FAM234A, FAT3, FBN3, FBXL12, FBXO11, FBXW2, FCER1A, FCER2, FCRL1, FCRL2, FCRL3, FCRL5, FER, FGFBP3, FGGY, FGL1, FHIT, FILIP1, FKBP7, FLRT3, FMN2, FNBP4, FNIP1, FOXD4, FOXK2, FOXN2, FOXN4, FRAT1, FRAT2, FREY1, FSD2, FYCO1, FYN, FZD2, FZD3, GAB1, GABBR1, GABRG1, GALNT3, GALNT5, GAPDH, GARIN2, GBA2, GBE1, GCHFR, GCK, GDF5, GEN1, GFOD2, GFRA4, GH2, GIGYF2, GINS1, GNG10, GOLGA4, GOLGA6L9, GP2, GPATCH2, GPD2, GPHN, GPR153, GPR156, GRID1, GRID2, GRID2IP, GRIK3, GRIN2A, GRM3, GRM8, GRN, GSK3B, GSR, GTF2A1L, GTF2IRD2, GUCY1A2, HAAO, HAGH, HAUS6, HBM, HBQ1, HBZ, HDAC5, HECTD2, HECW1, HECW2, HES2, HIBADH, HINT1, HIVEP3, HMG20A, HNF4G, HOMER2, HRCT1, HS3ST6, HSF2BP, IDH1, IFFO1, IFIT5, IFT140, IFT20, IFT74, IGFALS, IL15, ILK, ILRUN, IMPA1, INTS11, INTS7, IQGAP1, ISL2, ISM1, ITGA2, ITGA6, ITGB4, ITPA, ITPKA, JMJD7, JPT2, JUN, KATNB1, KBTBD4, KCNC2, KCNH3, KCNH8, KCNS3, KCTD10, KCTD14, KCTD21, KDELR2, KDM3A, KIAA1143, KIAA1328, KIAA1549L, KIDINS220, KIF18B, KIF20B, KIF5A, KIF5B, KIFC3, KL, KLHL21, KRT23, KRT24, KRT32, KRTAP1-1, KRTAP10-6, KRTAP2-1, KRTAP2-2, KRTAP3-1, KRTAP3-2, KRTAP3-3, LAMA3, LARP4, LCAT, LEO1, LHCGR, LHX6, LINGO1, LINGO2, LIPN, LMAN2L, LNPK, LPAR5, LPGAT1, LRFN2, LRPPRC, LRRC19, LRRC4C, LRRC58, LRRC7, LRRFIP2, LSAMP, LTK, LUC7L, LYN, LYRM9, LYSMD2, LYSMD4, MACROD2, MAD1L1, MAP3K12, MAP4K4, MAPK6, MAPK8IP1, MAPKBP1, MAPRE1, MARCHF5, MARCHF9, MAST2, MCTP2, MDGA2, MED19, MED30, MEIOB, MEIS1, METTL1, METTL25, METTL2A, MFN1, MGRN1, MGST1, MIB1, MLH1, MLIP, MMACHC, MMS19, MNAT1, MOGS, MORN5, MPHOSPH6, MPHOSPH8, MPPED2, MRC2, MRE11, MRM2, MROH2B, MRPL16, MRPL35, MRPL53, MRPS34, MSH6, MSRB1, MTCH2, MTF2, MTFR1, MTFR1L, MTHFD1, MTPAP, MTRF1L, MTX2, MUC16, MUTYH, MXI1, MXRA8, MYL7, MYO15B, MYO6, MYT1, NAALADL2, NALCN, NANP, NAP1L5, NARS2, NCAM1, NCAM2, NCAPD2, NDUFA8, NDUFAF1, NDUFC2, NDUFC2-KCTD14, NDUFS3, NDUFV2, NEK10, NEK8, NEURL1, NFATC2, NFATC3, NFIA, NGB, NINL, NKAIN2, NKAPD1, NKD2, NMRAL1, NMT1, NNT, NPAS3, NPAT, NPC1, NPR2, NPRL3, NR1I2, NR3C2, NRG1, NRG4, NRSN1, NRXN3, NSG2, NT5C2, NTF3, NUBP2, NUDT16L1, NUDT19, NUP160, NUP35, NUP93, NUS1, NUSAP1, NWD2, OLFM3, OPCML, OR13J1, OR1L8, OR2L13, OR2L3, OR4E2, OR51V1, OR52L1, OR5M11, OR7A5, OR9Q1, OS9, OSBPL8, P4HA2, PACSIN3, PAFAH2, PAIP1, PAIP2B, PALS1, PAM16, PANK1, PANX1, PARP8, PAX1, PCDHB8, PCDHGA1, PCDHGA10, PCDHGA11, PCDHGA12, PCDHGA2, PCDHGA3, PCDHGA4, PCDHGA5, PCDHGA6, PCDHGA7, PCDHGA8, PCDHGA9, PCDHGB1, PCDHGB2, PCDHGB3, PCDHGB4, PCDHGB6, PCDHGB7, PCM1, PCMTD1, PCNX4, PCSK2, PDAP1, PDCD5, PDE7A, PDE8A, PDGFD, PDGFRA, PDIK1L, PDILT, PDLIM4, PDLIM5, PDXK, PEAK1, PEX16, PEX5L, PFDN5, PGAP1, PGCKA1, PHF13, PHF19, PHF21A, PIEZO2, PIKFYVE, PILRA, PILRB, PIN1, PIP4K2C, PKDREJ, PLA2G15, PLA2G4B, PLA2G5, PLCD3, PLEK2, PLEKHA3, PLEKHG3, PLEKHH1, PLIN2, PLPPR5, PLXDC2, POGLUT1, POLD2, POLDIP2, POLI, POLQ, POLR1A, POLR1F, POMT1, POMT2, POPDC2, PPARA, PPM1A, PPM1K, PPP1CA, PPP1R21, PPP3CA, PRDM11, PRDM6, PRDX1, PRG2, PRMT7, PROCA1, PRR13, PSMA2, PSMD5, PTBP2, PTCD1, PTH2R, PTK2B, PTPRJ, PUS7L, PUSL1, PYGB, RAB14, RAB40B, RAD9A, RAP1A, RAPGEF6, RASEF, RBBP9, RBMS3, RC3H2, RECQL5, RFX3, RGP1, RGS11, RGS17, RHOBTB1, RHOD, RIPOR1, RIT2, RLIG1, RMC1, RNF103, RNF103-CHMP3, RNF220, RNGTT, RNLS, ROBO2, ROCK1, ROPN1B, RPAP1, RPL10A, RPL3L, RPN1, RPS6KA2, RRP12, RRP8, RTF1, RUFY3, SAP30BP, SARM1, SAXO1, SAXO2, SCAPER, SCN2A, SCN8A, SCNN1D, SCUBE1, SCUBE3, SDHAF1, SEC23B, SEC61G, SEL1L2, SELENOK, SELPLG, SEMA3D, SEMA4B, SEMA4F, SENP6, SETD7, SF3B1, SFXN2, SGIP1, SH2D4B, SH3BGRL3, SHOC1, SIDT2, SIX6, SLC12A4, SLC14A2, SLC1A1, SLC22A5, SLC24A3, SLC25A2, SLC25A37, SLC30A2, SLC35E1, SLC35F1, SLC39A13, SLC41A3, SLC4A11, SLC7A6, SLC7A9, SLC9A3, SLIT1, SLIT2, SMAGP, SMARCE1, SMC2, SMC6, SMCO4, SMIM5, SMOC1, SMYD3, SNRPC, SNTB1, SNX16, SNX5, SNX9, SORBS1, SORCS1, SOSTDC1, SOX6, SP1, SP7, SPAG8, SPATA6L, SPI1, SPIRE1, SPTBN1, SPTBN5, SQLE, SRA1, SSH3, STAMBPL1, STIM2, STK17A, STK32B, STK33, STON1, STON1-GTF2A1L, STRN4, STXBP5L, SULT1B1, SULT1E1, SUSD3, SYNE2, SYNE4, SYT13, SYT9, SYTL2, TAF10, TAF6, TAF7, TARBP2, TAS1R3, TBC1D10C, TBC1D8, TCAIM, TCTN3, TDP1, TDRD12, TEK, TENM2, TESK2, TGM4, TGM6, TGS1, THADA, THAP3, THRSP, TIFAB, TIMM10, TIMM44, TLK2, TLN1, TMC1, TMEM108, TMEM117, TMEM119, TMEM181, TMEM229B, TMEM266, TMEM278, TMEM63C, TMEM68, TMEM8B, TMEM97, TMOD2, TMOD3, TMPRSS15, TMPRSS5, TNFAIP1, TNFRSF18, TNFRSF25, TNKS2, TNR, TOE1, TOM1, TOPAZ1, TPGS2, TPM2, TPP1, TPPP, TRAF1, TRIM35, TRIM4, TRIM63, TRIM66, TRIM73, TRIP13, TRMU, TSFM, TSPAN31, TSPAN5, TSPEAR, TTC17, TTC29, TTC38, TTC39C, TTC8, TTN, TUBA3C, TWF1, TYRO3, UBASH3A, UBD, UBTD1, UCK1, UMOD, UNC5C, UNC5D, UNG, USP13, USP28, USP35, UTP15, VEPH1, VMA12, VSNL1, VTN, VWA1, VXN, WASHC5, WBP1L, WDFY4, WDR45B, WHAMM, WT1, WWOX, XIRP2, YPEL4, ZBED8L, ZBTB48, ZCWPW1, ZDHHC11, ZDHHC11B, ZDHHC5, ZFAND1, ZKSCAN5, ZNF141, ZNF266, ZNF317, ZNF333, ZNF385B, ZNF394, ZNF426, ZNF445, ZNF479, ZNF484, ZNF500, ZNF502, ZNF561, ZNF562, ZNF655, ZNF660, ZNF708, ZNF721, ZNF774, ZNF789, ZNF846, ZNG1A, ZPR1, ZSCAN21, ZSCAN25, ZSWIM5
